Paper: PMC11954882
Gene lists read by software from the paper's tables and supplementary files (Rummagene). Names were converted to human gene symbols, whatever the organism studied; row order is not kept.

Column: 41398_2025_3331_MOESM1_ESM.xlsx-Supplementary_Table_2-Unnamed_14
Genes (257): ABCA7 ABTB3 ACER1 ADAM33 ADAMTS15 ADARB2 ADCY2 ADGRA3 ADGRD1 AFAP1 AFF3 AGBL4 AGTPBP1 AKAP7 ALS2CL ANKRD30A ANXA13 ANXA4 ARHGAP24 ARHGAP26 ARNT2 ATG7 ATP9B ATR ATRX B3GAT2 BBS9 BCHE BICD1 BIN3 BMP2K BNC2 BTBD9 C4orf50 C8orf74 CACNA2D2 CALM1 CALN1 CASR CCBE1 CCDC154 CCDC171 CDH13 CDYL CHRM3 CLEC16A CLEC3A CNTN4 CNTN5 CNTNAP2 COL5A3 COL6A1 COL6A3 COL9A1 CPAMD8 CPT1A CSMD1 CTNNA3 CYB5R5 DAXX DGKB DGKZ DHRS3 DLG2 DLGAP2 DMAC2 DMD DNAH11 DNM3 DOCK4 DOK5 DSCAM DSCAML1 DST DYNC2I1 EAF2 EDIL3 EDRF1 EFNA5 ELAPOR2 EPHA3 ESYT2 EYA2 EYS FAF1 FAM193A FAR2 FBXL7 FGL1 FLT1 FMN2 FYB2 GALNT13 GALNT17 GOLGA3 GRIA3 GRID1 GRK5 HDAC4 HK2 HLA-DPA1 HS1BP3 HS3ST4 IFNGR1 IFNGR2 IGF2R IL1RAPL1 IPO5 ITGA6 ITGB2 JAKMIP1 KALRN KCNIP4 KCTD1 KIAA0825 KIAA2012 KIF1A KIRREL3 KLRG1 KNDC1 LAMA2 LDLRAD4 LINGO2 LIPG LOXL2 LRRC4C LUZP2 MAN2A1 MAP4K3 MECOM MEGF11 MEIS2 MICAL2 MICU1 MLLT3 MLYCD MRGPRX2 MSH6 MSRA MTMR3 MUC16 MYBPC3 MYO1D MYO1E NAPB NCKAP1 NCKAP5 NCMAP NCS1 NEDD9 NELL1 NPAS3 NR3C2 NRG1 PALM2AKAP2 PARD3B PARP2 PCDH15 PCDH18 PDE1C PDE4D PGM5 PGR PINX1 PIWIL1 PLEC PLPBP PLPPR1 PPP1R12B PPP2R2B PRAG1 PRDM6 PRKAG2 PRSS12 PTCHD4 PTK2 PTPRE PTPRN2 PTPRT PYGL RAB6B RALYL RAP1GAP2 RASGRP3 RBFOX1 RBMS3 RGS10 RGS6 RIC3 RIMBP2 RNF144A RNF212B ROBO1 SEC24D SELENON SEMA3A SGCZ SHANK2 SHLD1 SLC16A10 SLC23A2 SLC24A2 SLC39A12 SLC39A14 SLC60A2 SMG6 SNTB1 SNTG2 SNX24 SPAG16 SPOPL ST6GALNAC2 STX6 SUCLG2 SUPT6H TBC1D22A TEAD4 TECR TENM2 TENM3 TIAM1 TIAM2 TLK1 TMEM132D TMEM178B TMEM231 TMEM63C TMTC2 TNR TRDN TSHZ2 TTC34 TTC7B TTLL6 UBE2K UNC5C UNC5D USH2A USP8 VGLL4 VRK2 WAPL WDR17 WDR19 WDR70 XKR6 YAP1 ZBTB7C ZDHHC18 ZFHX4 ZMYND15 ZNF346 ZNF385B ZNF385D ZNF438 ZNF608 ZNF704

Column: 41398_2025_3331_MOESM1_ESM.xlsx-Supplementary_Table_3-Unnamed_6
Genes (9): CDH13 CSRNP3 ERC2 GRIP2 LRRC47 PARP4 PCDH11X TGFB1 ZNF281

Column: 41398_2025_3331_MOESM1_ESM.xlsx-Supplementary_Table_3-Unnamed_14
Genes (55): ANKRD26 ARB2A ASAH1 ASB4 CDC50B CDH18 CLMP CNTNAP2 CNTNAP4 CTNNA2 DGKB DOCK8 FHIP1A FMN2 FRMD1 FRMD5 FSIP1 GALNT13 GRIN2A HEMK2 HJURP IPCEF1 ITGBL1 ITPK1 KCNIP4 KIRREL3 LRBA MARCHF7 METTL17 MYBPC3 MYO16 NCOR2 NELL1 NPAS2 NPAS3 PADI4 PDE4D PFKFB3 PGPEP1 PTPRT RBFOX1 RPTOR RSF1 SDC2 SLC35D4 SORCS2 SUMF1 SYNPR SYTL5 TBP TFB2M THSD7A TTC23 VAMP3 ZNF532

Column: 41398_2025_3331_MOESM1_ESM.xlsx-Supplementary_Table_4-Supplementary_Table_4; 41398_2025_3331_MOESM1_ESM.xlsx-Supplementary_Table_4-Unnamed_9
Genes (16): ANXA13 B3GNT8 BCKDHA CASR DMAC2 DMD ERICH4 ESYT2 EXOSC5 HDAC4 MAN2A1 PNRC2 SDC2 SLC60A2 SRSF10 TSHZ2
